Paper: PMC4941146
Source: Rummagene, which extracts columns of genes from supplementary tables. Genes are given as human symbols even where the study used another organism, and not in the table's order.

Column: jmedgenet-2015-103439.nxml--Unnamed_3
Caption: variants are located at 17 different loci and include one deletion (figure 1 and **table 1**)  The results for the 19 variants after the meta-analysis of all discovery cohorts, all replication cohorts and all cohorts combinednearest genePROL2-EIF4E3HLA-BCDKN1A–SLC22A3LPA-PLGSEMA3CCPA6PCSK5ATF1GAS6TP53BP1MYO15ASOST-DUSP3ANGPTL4BANF2-SNX5
Genes (11): ANGPTL4, ATF1, CDKN1A, CPA6, GAS6, HLA-B, MYO15A, PCSK5, SEMA3C, SLC22A3, TP53BP1
